Paper: PMC3832780
Source: Rummagene, which extracts columns of genes from supplementary tables. Genes are given as human symbols even where the study used another organism, and not in the table's order.

Column: 10549_2013_Article_2738.nxml--MassARRAY_gene_name
Caption: Finally, Lowess normalized log**2**  Parsing by molecular subtype reveals major contributors to gene expression correlations in the TCGA datasetp valueKRT5MIASFNTNFaGRB7CST6CXCL6CYP1B1DAPK1EGFREREGGSTP1HDAC9KLK10RUNX3SFRP1SNAI2VIMBRCA1CDKN2APHGDH
Genes (20): BRCA1, CDKN2A, CST6, CXCL6, CYP1B1, DAPK1, EGFR, EREG, GRB7, GSTP1, HDAC9, KLK10, KRT5, MIA, PHGDH, RUNX3, SFN, SFRP1, SNAI2, VIM
